Paper: PMC12779136
Gene lists read by software from the paper's tables and supplementary files (Rummagene). Names were converted to human gene symbols, whatever the organism studied; row order is not kept.

Column: pcbi.1013862.s004.csv--family
Genes (592): A4GALT, AAAS, AADAC, AADAT, AARS1, AASDH, AASDHPPT, AASS, ABAT, ABCC1, ABHD14A, ABO, ACAA1, ACACB, ACADL, ACADM, ACADS, ACADSB, ACADVL, ACE, ACOX1, ACSM2A, ACSM2B, ADA, ADH1A, ADH1B, ADH1C, ADK, ADPGK, ADPRM, ADSL, AFMID, AGA, AGK, AGL, AGPS, AGXT, AHCY, AICDA, ALAD, ALDOA, ALDOB, ALDOC, ALG10B, ALPG, ALPI, ALPL, ALPP, AMACR, AMIGO1, AMT, AMY1A, AMY1B, AMY1C, AMY2A, AMY2B, ANPEP, AP1S2, APIP, APRT, ARSB, ARSD, ARSL, ASAH1, ASH1L, ASL, ASMT, ASPA, ASPG, ASPNAT, ATG9B, ATIC, ATP5ME, ATP5MF, ATP5MG, ATP5MJ, ATP5MK, ATP5PB, ATP5PD, ATP5PF, ATP5PO, AVP, B3GNT2, B4GALNT2, BAAT, BCKDHA, BCKDHB, BCO1, BDH1, BLVRA, BLVRB, BPGM, BTD, CA5A, CA5B, CAD, CARS1, CAT, CBR1, CDA, CDIPT, CDON, CEL, CERT1, CES5A, CH25H, CHAT, CHDH, CHPF, CHSY1, CKB, CKM, CKMT1A, CKMT1B, CLC, CLPS, CLTRN, CLYBL, CMAS, CMPK1, CNP, COMT, COPA, COPB1, COPE, COPG1, COX5A, COX5B, COX6A1, COX6B1, COX6C, COX7A1, COX7B, COX7C, COX8A, COX8C, CP, CPA1, CPT1A, CPT1B, CPT1C, CRAT, CRCP, CROT, CRYZ, CS, CTH, CTPS1, CTSA, CTSB, CTSC, CTSD, CTSE, CTSF, CTSG, CTSH, CTSK, CTSL, CTSO, CTSS, CTSV, CTSW, CTSZ, CYB5R5, CYCS, CYP2B6, CYP2E1, CYP2F1, CYP3A4, CYP4F3, CYREN, DAGLA, DAGLB, DARS1, DBI, DBT, DCK, DCTD, DDC, DDOST, DDX19B, DECR1, DEGS1, DERA, DGAT1, DGKI, DGKZ, DGUOK, DHDH, DHFR, DHODH, DHPS, DLD, DLST, DMGDH, DNM1, DNM1L, DOT1L, DPAGT1, DPYD, DPYS, DTYMK, DUSP5, EBP, EEF1A1, EGFR, EHHADH, ENGASE, EPHX1, EPRS1, EPX, ESD, ETFA, ETFB, ETFDH, FAAH, FAM20B, FARSA, FARSB, FASN, FCSK, FGGY, FH, FN3K, FN3KRP, FOLR1, FPGT, FTCD, FUCA1, G6PD, GAA, GALE, GALM, GALNS, GALT, GAMT, GANC, GAPDH, GAPDHS, GATM, GBA1, GBE1, GCDH, GCH1, GCK, GCSH, GDA, GFM1, GFPT1, GFUS, GGACT, GGCT, GGH, GK, GK3, GLA, GLB1L, GLDC, GLRX, GLTP, GLUD1, GLYAT, GM2A, GMDS, GMPPA, GMPPB, GMPR, GNPAT, GNPDA1, GNPNAT1, GNS, GPAM, GPD1L, GPI, GPLD1, GPT, GRHPR, GSR, GSTM2, GSTP1, GSTT2B, GUSB, GYG1, GYS1, H6PD, HADH, HADHA, HADHB, HARS1, HDLBP, HEXA, HEXB, HEXD, HGSNAT, HIBCH, HIGD2A, HMBS, HMGCL, HMGCR, HMGCS1, HNMT, HPGD, HPGDS, HPRT1, HPSE, HSD11B1, IARS1, IDH3G, IDS, IDUA, ITPA, IVD, KARS1, KAT5, KHK, KL, KLK15, KMO, KMT2A, KMT2B, KMT2C, KMT2D, KMT2E, KMT5A, KMT5B, KMT5C, KYNU, L1CAM, LARS1, LCAT, LCT, LDHA, LDHAL6A, LDHAL6B, LDHB, LDHC, LDHD, LDLR, LGMN, LHPP, LIPA, LIPC, LIPE, LIPF, LIPG, LPL, LPO, LRAT, LRTOMT, LTA4H, LTC4S, LXN, MAN1A2, MAN1C1, MANBA, MAOA, MAOB, MCAT, MCEE, MDH1B, MDH2, MECR, MEIKIN, MGAM, MGAT1, MGAT4A, MGAT4B, MGAT4C, MGLL, MGST1, MIA, MLYCD, MMAA, MMAB, MMUT, MOGS, MPC1L, MPI, MPO, MPST, MTAP, MTHFD1, MTHFD1L, MTHFD2L, MTHFR, MTPAP, MTR, MTREX, MYBBP1A, MYO5B, NAAA, NADK, NAGK, NAGLU, NAGS, NAMPT, NAPRT, NAPSA, NARS1, NDUFAB1, NMNAT1, NNMT, NNT, NPC1, NPEPPS, NPL, NT5C, NT5E, NT5M, NUP210L, NUP62CL, OAT, OGDH, OGDHL, OTC, OXSM, P4HA1, PAPOLA, PAPOLB, PAPOLG, PCBD1, PCTP, PDPR, PECR, PEMT, PEPD, PFKL, PFKM, PFKP, PGGHG, PGLS, PHACTR1, PHGDH, PHYH, PIGM, PIGN, PIGW, PIGX, PIGZ, PKHD1, PKLR, PKM, PLPBP, PMVK, PNCK, PNLIP, PNP, PNPO, POC1B, POLA1, POLB, POLD1, POLE, POLG, POLH, POLI, POLK, POLL, POLM, POLN, POLQ, POLR1A, POLR1B, POLR1C, POLR1D, POLR1E, POLR1H, POLR2A, POLR2B, POLR2C, POLR2D, POLR2E, POLR2F, POLR2G, POLR2H, POLR2I, POLR2J, POLR2K, POLR2L, POLR3A, POLR3B, POLR3C, POLR3D, POLR3E, POLR3F, POLR3G, POLR3GL, POLR3H, POLR3K, POLRMT, PON1, PPM1L, PRODH, PRUNE1, PSAP, PSAT1, PTGDS, PTGES, PTGIS, PXDN, PXDNL, PYCR1, PYGB, PYGL, PYGM, QDPR, RARS1, RBAK, RBKS, RENBP, REV3L, RGN, RHAG, RHBG, RHCG, RNPEP, RPE, RPIA, RRM2B, SARDH, SAT1, SC5D, SCCPDH, SCD, SDC1, SDHA, SDHB, SDHC, SDHD, SDS, SDSL, SEC11A, SEC11C, SEH1L, SELENOI, SETD1A, SETD1B, SETMAR, SGSH, SI, SLC17A5, SLC35A2, SLC51A, SLC51B, SMS, SOD1, SORD, SRM, SRR, STAR, STS, STT3A, STT3B, SUOX, SUV39H1, TARS1, TAT, TECR, TECRL, TENT4A, TKT, TMPPE, TNNI3K, TNRC6B, TPI1, TPO, TPR, TREH, TST, TUFM, TXN, TYMP, TYMS, UBAP1, UCN, UCP1, UEVLD, UGCG, UMPS, UQCR11, UQCRB, UQCRH, UQCRQ, UROD, VAPA, VAPB, VARS1, WARS1, WWOX, XDH, XYLB, YARS1

Column: pcbi.1013862.s004.csv--members
Genes (690): A4GALT, AAAS, AADAC, AADAT, AARS1, AASDH, AASDHPPT, AASS, ABAT, ABCA1, ABCD1, ABCG2, ABHD14A-ACY1, ABO, ABTB2, ACACB, ACADL, ACADM, ACADS, ACADSB, ACADVL, ACSM2A, ACSM2B, ADA, ADH1A, ADH1B, ADH1C, ADHFE1, ADK, ADPGK, ADPRM, ADSL, AFMID, AGA, AGK, AGL, AGPS, AHCTF1, AHCY, AICDA, AKR1A1, AKR1D1, ALAD, ALDH18A1, ALDH1B1, ALDH2, ALDH4A1, ALDH7A1, ALDH9A1, ALDOA, ALDOB, ALDOC, ALG10B, ALPG, ALPI, ALPL, ALPP, AMACR, AMDHD1, AMIGO3, AMT, AMY1A, AMY1B, AMY1C, AMY2A, AMY2B, ANPEP, APIP, APRT, ARCN1, ARSB, ARSD, ARSL, ASH1L, ASL, ASMT, ASPA, ASPG, ASPNAT, ATG9B, ATIC, ATP5ME, ATP5MF, ATP5MG, ATP5MJ, ATP5MK, ATP5PB, ATP5PD, ATP5PF, ATP5PO, ATP6AP1, B3GALNT1, B4GALNT1, B4GAT1, BAAT, BABAM2, BCAP31, BCKDHA, BCKDHB, BCO2, BLVRA, BLVRB, BPGM, BTD, CA5A, CA5B, CAD, CANT1, CAPN3, CARS1, CAT, CD36, CDA, CDIPT, CDO1, CEL, CEPT1, CERT1, CES5A, CH25H, CHAT, CHDH, CHPF, CHPT1, CKB, CKM, CKMT1A, CKMT1B, CKMT2, CLC, CLCF1, CLPS, CLTRN, CLYBL, CMA1, CMAS, CNP, COMT, COPA, COPE, COQ6, COX5A, COX5B, COX6C, COX7C, COX8A, COX8C, CP, CPT1A, CPT1B, CPT1C, CPT2, CRAT, CRCP, CRISP3, CRLS1, CROT, CRYL1, CRYZ, CS, CSNK1G2, CTBP1, CTH, CTSA, CTSB, CTSC, CTSD, CTSE, CTSF, CTSG, CTSH, CTSK, CTSL, CTSO, CTSS, CTSV, CTSW, CTSZ, CYB5D1, CYB5R5, CYC1, CYP17A1, CYP19A1, CYP1B1, CYP21A2, CYP24A1, CYP26A1, CYP26B1, CYP27A1, CYP2B6, CYP2D6, CYP2E1, CYP2F1, CYP2J2, CYP2S1, CYP2U1, CYP4B1, CYP4V2, CYP4X1, CYP4Z1, CYP7A1, CYP7B1, CYP8B1, DAD1, DAGLA, DAGLB, DARS1, DBI, DBT, DCK, DCTD, DDC, DDOST, DDX19B, DERA, DGKI, DGKZ, DGUOK, DHDH, DHODH, DHPS, DHRS4L2, DHTKD1, DLD, DLST, DMGDH, DNM1L, DOLPP1, DOT1L, DPAGT1, DPYD, DPYS, DTYMK, DUSP9, EBP, ECH1, ECHDC2, ECHS1, EEF2, EFL1, EGFL8, EGFR, EHHADH, ENGASE, EPRS1, EPX, ESD, ETFA, ETFB, ETFDH, FAAH, FAM20B, FARSA, FARSB, FASN, FCSK, FGGY, FH, FN3K, FN3KRP, FTCD, G6PD, GAA, GALE, GALM, GALNS, GALT, GAMT, GANC, GAPDH, GAPDHS, GARS1, GATM, GBE1, GCDH, GCH1, GCK, GCSH, GDA, GFUS, GGACT, GGCT, GGH, GK3, GLA, GLB1, GLB1L, GLDC, GLE1, GLO1, GLOD4, GLTP, GLYAT, GM2A, GMDS, GMPPA, GMPPB, GNPAT, GNPNAT1, GNS, GOT1L1, GPAM, GPCPD1, GPD1, GPD1L, GPI, GPIHBP1, GRHPR, GSR, GSTK1, GSTP1, GSTT2, GSTT2B, GSTZ1, GUK1, GUSB, H6PD, HADH, HADHA, HADHB, HARS1, HCN3, HDLBP, HEXA, HEXB, HEXD, HGSNAT, HIBCH, HIGD2A, HKDC1, HMBS, HMGCL, HMGCLL1, HMGCR, HNMT, HOGA1, HPGD, HPGDS, HPRT1, HSPG2, HTATIP2, HYAL3, IARS1, IDH3G, IDS, IDUA, IREB2, ITPA, IVD, JMJD7-PLA2G4B, KARS1, KHK, KL, KMO, KMT2A, KMT2B, KMT2C, KMT2D, KMT2E, KMT5A, KMT5B, KMT5C, KPNA6, KYNU, L1CAM, LAP3, LARS1, LCAT, LCLAT1, LCT, LDHA, LDHAL6A, LDHAL6B, LDHB, LDHC, LDHD, LDLR, LEFTY1, LENG9, LGALS13, LGMN, LHPP, LIPA, LIPC, LIPE, LIPF, LIPG, LOXL2, LPGAT1, LPL, LPO, LRAT, LRTOMT, LTA4H, LTC4S, LYZL1, MAN1B1, MAN1C1, MAN2C1, MANBA, MAOA, MAOB, MARS1, MCEE, MDH1B, MECR, MEIKIN, MGAM, MGAT4A, MGAT4B, MGAT4C, MGLL, MIA3, MLYCD, MMAA, MMAB, MMUT, MOGS, MPC1L, MPI, MPO, MPST, MRI1, MTAP, MTHFD1L, MTHFD2L, MTHFR, MTPAP, MTR, MTREX, MYBBP1A, MYO5B, NAAA, NADSYN1, NAE1, NAGK, NAGLU, NAGS, NAMPT, NAPRT, NAPSA, NARS1, NDC1, NDUFAB1, NNMT, NNT, NOL9, NPC1, NPC1L1, NPEPPS, NPL, NQO1, NT5E, NT5M, NTAN1, NTAQ1, NUP210L, NUP62CL, OARD1, OAT, OCA2, OGDH, OGDHL, OTC, OXSM, PAFAH2, PAPOLA, PAPOLB, PAPOLG, PCK2, PCTP, PCYT2, PDPR, PDZD4, PECR, PEMT, PEPD, PFKL, PFKM, PFKP, PGGHG, PGLS, PGS1, PHGDH, PHPT1, PHYH, PIGM, PIGN, PIGW, PIGX, PIGZ, PKLR, PKM, PLAAT3, PLB1, PLCB1, PLPBP, PLXNB3, PMVK, PNCK, PNLIP, PNP, PNPO, POC1B-GALNT4, POLB, POLH, POLI, POLK, POLL, POLM, POLN, POLQ, POLR1A, POLR1B, POLR1C, POLR1D, POLR1E, POLR1H, POLR2A, POLR2B, POLR2C, POLR2D, POLR2E, POLR2F, POLR2G, POLR2H, POLR2I, POLR2J, POLR2K, POLR2L, POLR3A, POLR3B, POLR3C, POLR3D, POLR3E, POLR3F, POLR3G, POLR3GL, POLR3H, POLR3K, POLRMT, POM121, PPM1L, PRKD1, PRUNE1, PSAP, PSAT1, PTDSS1, PTGDS, PTGIS, PTGR3, PXDN, PXDNL, PXYLP1, PYGB, PYGL, PYGM, QARS1, QDPR, QTGAL, RAE1, RANBP2, RARS1, RBAK, RBKS, RENBP, REV3L, RFC5, RGN, RHAG, RHBG, RHCG, RLBP1, RNPEP, RPE, RPEL1, RPIA, RPP14, RRM2B, SARDH, SARS1, SC5D, SCARB1, SCARF2, SCCPDH, SCP2, SDC1, SDHA, SDHB, SDHC, SDHD, SDR16C5, SDR9C7, SDS, SDSL, SEC11A, SEC11C, SEC13, SEH1L, SELENOI, SETD1A, SETD1B, SETMAR, SFXN1, SGPL1, SGSH, SI, SLC13A3, SLC30A1, SLC32A1, SLC33A1, SLC37A4, SLC40A1, SLC46A1, SLC51A, SLC51B, SLCO1A2, SLCO1C1, SLCO2A1, SLCO2B1, SLCO3A1, SLCO4A1, SMS, SMYD3, SORD, SRM, SRPK3, SRR, SSR4, STAR, STRA6, STS, STT3A, STT3B, SUCLA2, SULT2A1, SUOX, TAF9, TALDO1, TARS1, TAT, TBXAS1, TCIRG1, TECR, TECRL, TENT2, TENT4A, TKT, TMPPE, TNNI3K, TNRC6B, TPI1, TPK1, TPO, TPP1, TPR, TPSAB1, TPSB2, TPSD1, TREH, TRNT1, TST, TUFM, TUSC3, TYMP, TYMS, UAP1, UAP1L1, UBAC2, UCKL1, UEVLD, UGCG, UGP2, UGT8, UMPS, UQCRB, UQCRFS1, UQCRH, UQCRQ, UROC1, UROD, UXS1, VAPA, VAPB, VARS1, WARS1, WWOX, XDH, XYLB, YARS1
